Paper: PMC7283503 (part 1 of 2)
Gene lists read by software from the paper's tables and supplementary files (Rummagene). Names were converted to human gene symbols, whatever the organism studied; row order is not kept.

Column: Table_1.XLSX-Transcriptome_data_cats-RNA-Seq_Analysis_of_Normal_and_Inflammatory_Lesions_in_a_Feline_Model_Differentially_expressed_genes_in_Lesions_vs_Normal_2X_fold-change_cut-off
Caption: coagulation cascades, Fc-gamma mediated phagocytosis, and natural killer cell mediated cytotoxicity, among others pathways (**Supplemental Table 1**)  Raw data of the flow cytometry and transcriptome analyzes  Click here for additional data file
Genes (2300): A2M, A2ML1, A4GALT, AACS, AANAT, ABCA12, ABCA3, ABCA6, ABCA8, ABCA9, ABCB6, ABCB9, ABCC5, ABCC9, ABCD1, ABCD4, ABCG1, ABCG2, ABCG4, ABHD14B, ABHD15, ABHD16B, ABHD5, ABHD6, ABI3, ABLIM1, ACACA, ACACB, ACAD9, ACAP1, ACAT2, ACE2, ACER2, ACKR1, ACKR2, ACKR4, ACKR5, ACLY, ACOD1, ACOT11, ACP3, ACSBG1, ACSL4, ACSL5, ACSS1, ACTA2, ACTC1, ACTN1, ACTN2, ACTN3, ACVRL1, ACYP2, ADA, ADA2, ADAM12, ADAM19, ADAM9, ADAMTS1, ADAMTS10, ADAMTS14, ADAMTS2, ADAMTS4, ADAMTS5, ADAMTS7, ADAMTSL1, ADAMTSL5, ADAP1, ADAP2, ADCY1, ADCY2, ADCY3, ADCY4, ADCY5, ADIRF, ADPRHL1, ADSS1, AEBP1, AFAP1L1, AFDN, AFF2, AGAP2, AGBL5, AGMAT, AGMO, AGPAT2, AGPAT4, AGR2, AHR, AIF1, AIFM2, AJUBA, AKNA, AKT3, AKTIP, ALDH18A1, ALDH4A1, ALOX12, ALOX12B, ALOX15B, ALOX5AP, ALOXE3, ALPL, ALS2CL, AMOTL1, AMPD3, ANGEL1, ANGPTL2, ANGPTL4, ANGPTL5, ANKK1, ANKMY1, ANKRD1, ANKRD13B, ANKRD13D, ANKRD2, ANKRD22, ANKRD28, ANKRD33B, ANKRD35, ANO1, ANO6, ANO9, ANTXR2, ANXA1, ANXA2, ANXA3, ANXA6, ANXA9, AOAH, AOC3, AP1M2, AP3B2, APBB1IP, APLP1, APOA1, APOBEC2, APOE, APPL2, AQP3, ARAP2, ARAP3, AREG, ARF3, ARG1, ARHGAP10, ARHGAP15, ARHGAP25, ARHGAP30, ARHGAP32, ARHGAP4, ARHGAP45, ARHGAP6, ARHGAP9, ARHGEF15, ARHGEF16, ARHGEF25, ARHGEF28, ARHGEF37, ARHGEF4, ARHGEF40, ARHGEF5, ARL11, ARL4D, ARL5C, ARL8A, ARMCX2, ARMCX3, ARNT2, ARPC1A, ARPC1B, ARPP21, ARRB2, ARRDC2, ARRDC5, ARSA, ARSD, ARSF, ASAH1, ASB16, ASB2, ASB5, ASCL2, ASGR1, ASPHD2, ATG16L2, ATG4D, ATG9B, ATL2, ATOSA, ATP10D, ATP12A, ATP13A5, ATP1A2, ATP2A1, ATP2A3, ATP2C2, ATP6V1D, ATP8B2, AVIL, B3GALNT1, B3GALT4, B3GNT7, B4GALNT3, B4GALT5, B4GALT6, BAIAP2, BAIAP2L1, BARX2, BATF, BATF2, BATF3, BAZ2B, BBOX1, BCAN, BCAR3, BCAS4, BCL2A1, BCL2L11, BCL2L13, BCL6B, BCL7A, BDH1, BDKRB1, BDKRB2, BEND7, BEX5, BFAR, BFSP2, BGN, BHLHA15, BICC1, BICDL2, BIK, BIN1, BIN2, BIRC3, BKGD, BLNK, BLVRB, BLZF1, BMP1, BMP7, BNC1, BOK, BPHL, BPI, BPIFC, BST1, BTK, BTLA, C10orf105, C10orf71, C12orf56, C15orf62, C16orf54, C19orf38, C1QB, C1QC, C1QTNF1, C1R, C1S, C1orf210, C1orf54, C20orf96, C3orf18, C3orf52, C4BPA, C5orf46, C8G, CA2, CA9, CAB39L, CACHD1, CACNA1C, CACNA1H, CACNA1S, CACNB1, CACNB3, CACNG1, CADM3, CADM4, CALCRL, CALHM2, CALHM5, CALML3, CALML5, CAMK1D, CAMK2A, CAMK2B, CAMKK1, CAMP, CAMSAP2, CAP2, CAPN1, CAPN14, CAPN3, CAPN6, CAPNS1, CARD11, CARD14, CARHSP1, CARMIL2, CARNS1, CASK, CASP12, CASP14, CASQ1, CASS4, CAST, CASTOR1, CASZ1, CAV3, CBFA2T3, CBLC, CBLN4, CBR3, CBX2, CCBE1, CCDC134, CCDC88B, CCDC97, CCK, CCL14, CCL19, CCL2, CCL22, CCL4, CCL5, CCL8, CCM2, CCN5, CCND1, CCND2, CCPG1, CCR1, CCR4, CCR6, CCR7, CCRL2, CD109, CD14, CD160, CD163, CD19, CD2, CD200, CD207, CD22, CD244, CD27, CD276, CD28, CD300LB, CD300LG, CD37, CD3D, CD3E, CD3G, CD4, CD40, CD48, CD5, CD53, CD59, CD5L, CD6, CD63, CD69, CD74, CD79A, CD79B, CD80, CD86, CD8A, CD9, CDC20, CDC42BPG, CDC42EP1, CDC42EP2, CDC42SE1, CDC42SE2, CDCA7, CDCA7L, CDH1, CDH11, CDH13, CDH3, CDH5, CDHR1, CDK5R1, CDNF, CEACAM16, CEACAM19, CELSR1, CELSR2, CEP170B, CERS3, CES1, CES2, CFAP300, CFD, CFI, CFL2, CFP, CGN, CGNL1, CGREF1, CH25H, CHI3L1, CHL1, CHRD, CHRDL1, CHRNA1, CHRNB1, CHRND, CHRNG, CHST12, CHST15, CHST3, CHST4, CIART, CIDEA, CILP, CKM, CKMT2, CLCA2, CLCN3, CLCN4, CLDN1, CLDN4, CLDN8, CLDND2, CLEC10A, CLEC14A, CLEC1A, CLEC1B, CLEC2D, CLEC4D, CLEC4E, CLEC4G, CLEC5A, CLEC6A, CLEC9A, CLIC2, CLIC3, CLIP1, CLIP2, CLIP3, CLIP4, CLSTN3, CLTRN, CLU, CLUH, CMAS, CMKLR1, CMTM4, CMTM7, CMYA5, CNFN, CNKSR1, CNOT12, CNR2, CNTNAP1, COBL, COBLL1, COG7, COL13A1, COL14A1, COL15A1, COL17A1, COL23A1, COL26A1, COL27A1, COL28A1, COL4A1, COL4A2, COL4A5, COL5A1, COL5A2, COL5A3, COL6A1, COL6A2, COL6A3, COL7A1, COL8A1, COLEC12, COMP, COP1, COPZ2, COQ4, COQ8A, CORO1A, CORO2B, CORO6, COTL1, COX7A1, CP, CPA2, CPE, CPM, CPNE7, CPT1C, CPT2, CPXM1, CPXM2, CPZ, CRABP1, CREB3L2, CREM, CRIP2, CRISPLD2, CRTAC1, CRYBG2, CRYGS, CSAD, CSDC2, CSF1R, CSF2, CSF2RA, CSF3, CSF3R, CSGALNACT2, CSRP1, CSRP3, CST6, CST7, CSTA, CSTF2, CSTPP1, CTBS, CTDSPL, CTHRC1, CTLA4, CTNNBIP1, CTNND1, CTSB, CTSH, CTSK, CTSS, CTSW, CTSZ, CWH43, CXCL12, CXCL14, CXCL8, CXCL9, CXCR3, CXCR4, CXCR6, CXXC5, CYB561, CYB5R2, CYBA, CYBB, CYFIP2, CYGB, CYP1A1, CYP24A1, CYP27C1, CYP2S1, CYP4B1, CYP4V2, CYSLTR2, CYTH1, CYTH4, DAAM1, DAAM2, DAB2, DAGLA, DAPK2, DAPL1, DCHS1, DCST1, DCUN1D2, DCXR, DDIT3, DDR1, DDR2, DDX39A, DEDD2, DEF6, DENND5A, DEPP1, DEPTOR, DERL3, DES, DGAT1, DGKD, DGUOK, DHCR24, DHCR7, DHH, DHRS13, DHRS3, DHRS7C, DHRS9, DHX32, DIO3, DIPK2B, DIRAS2, DLEC1, DLG3, DLG4, DLGAP3, DLL4, DLX4, DLX5, DMBT1, DMKN, DMPK, DNAJC18, DNASE1, DNASE1L3, DNASE2, DNMBP, DOCK10, DOCK11, DOCK2, DOCK4, DOCK5, DOK1, DOK2, DOK5, DPP3, DPYS, DPYSL2, DPYSL3, DRC1, DSC2, DSC3, DSG1, DSP, DTX4, DUOX1, DUOX2, DUOXA1, DUOXA2, DUSP10, DUSP14, DUSP2, DUSP26, DUSP7, DUSP9, DYNLL1, DYNLRB2, DYSF, E2F5, EAF2, EBF1, EBI3, ECE1, ECE2, ECHDC2, ECM2, EDEM1, EDN1, EDNRA, EEIG1, EEPD1, EFEMP2, EFHD1, EFNA5, EGFL6, EGFLAM, EGFR, EHF, EI24, EIF2AK3, ELF3, ELK3, ELL3, ELMO1, ELMO3, ELOVL1, EMB, EML1, EMP1, EMP3, ENDOU, ENG, ENO1, ENO3, ENPP2, ENPP3, ENTPD3, EPB41L2, EPB41L3, EPB41L4A, EPGN, EPHA1, EPHA2, EPHA4, EPHB3, EPHB6, EPHX2, EPM2A, EPN3, ERBB2, ERBB3, ERG, ERG28, ERLEC1, ERN1, ESAM, ESRP1, ESRP2, ESYT3, EVI2B, EVI5L, EXO5, EXOC3L1, EXOC3L4, EYA2, EZH2, EZR, F13A1, F2R, F2RL2, F3, F5, FA2H, FABP5, FADS1, FAIM, FAM110A, FAM124B, FAM131C, FAM13C, FAM149A, FAM151A, FAM167B, FAM180B, FAM20A, FAM20B, FAM219B, FAM3B, FAM3D, FARP1, FARP2, FAS, FASN, FBLN2, FBLN5, FBN1, FBP2, FBXL22, FBXO45, FCAR, FCER2, FCHO1, FCRL1, FCRL2, FCRLA, FDFT1, FEM1B, FEN1, FERMT3, FES, FETUB, FFAR2, FGD2, FGD3, FGF23, FGFBP1, FGFR1, FGFR2, FGFR3, FGFR4, FGR, FHOD1, FIBIN, FICD, FILIP1, FITM1, FKBP10, FKBP11, FKBP4, FKBP7, FLI1, FLNC, FLT3, FLVCR2, FMNL1, FMNL3, FMO2, FMO5, FN1, FNDC3B, FNDC4, FOSL1, FOXN1, FOXP3, FOXP4, FOXS1, FRMD4B, FRMD8, FXYD1, FXYD5, FZD4, FZD6, G0S2, G6PD, GAB2, GABRA3, GADD45B, GALE, GALK2, GALNT15, GALNT16, GASK1B, GATA2, GBP5, GBP6, GCAT, GCNT2, GDA, GDF10, GDF15, GDPD2, GEM, GFI1, GFOD2, GFPT2, GFRA2, GGT7, GID8, GIMAP2, GIMAP6, GIMAP8, GIPC1, GIPC3, GJA4, GJA5, GJB2, GJB3, GJB5, GJC2, GK5, GLA, GLB1L, GLIS2, GLIS3, GLRX3, GLTP, GLUL, GMDS, GMFG, GMIP, GNAI1, GNAI2, GNAL, GNAO1, GNB3, GNB5, GNE, GNG11, GNG12, GNG3, GNG7, GNG8, GNGT2, GNMT, GNS, GOLM2, GPCPD1, GPD1, GPD1L, GPI, GPM6B, GPR146, GPR183, GPR39, GPR65, GPR68, GPR84, GPR87, GPRC5C, GPRIN2, GPSM1, GPSM2, GPSM3, GPT2, GPX7, GRAMD1A, GRAMD1B, GRB7, GREM1, GRHL1, GRHL2, GRHL3, GRIN2C, GRIP1, GRK3, GRP, GRTP1, GSDMC, GSDMD, GSR, GSS, GSTA4, GSTM3, GUCY1A1, GUCY1B1, GUCY2D, GUSB, GYG2, GYPC, GZMA, GZMB, GZMK, H1-0, H1-2, HAS2, HAS3, HAVCR1, HBEGF, HCK, HCLS1, HEATR3, HEG1, HELZ2, HENMT1, HERC5, HEYL, HHATL, HIBCH, HIF1A, HIPK2, HJURP, HJV, HLA-DMA, HLA-DOA, HLX, HM13, HMGA1, HMGCL, HMGCR, HMGCS1, HPGD, HPN, HPS3, HPS5, HR, HRAS, HS3ST1, HS3ST6, HSD11B1L, HSD17B14, HSD17B2, HSDL2, HSH2D, HSP90B1, HSPA12A, HSPA12B, HSPA2, HSPB2, HSPB3, HSPB6, HSPG2, HTR1B, HTRA1, HTRA3, HYAL1, IBSP, ICAM1, ICAM5, ID1, IDH1, IDI1, IDO1, IFIT3, IFNG, IFT122, IFT54, IGFBP2, IGFBP6, IGFN1, IGSF3, IKZF1, IKZF2, IL10, IL10RA, IL11, IL11RA, IL12RB1, IL15RA, IL17A, IL17RC, IL17RD, IL17RE, IL18R1, IL18RAP, IL1A, IL1B, IL1R1, IL20, IL20RB, IL21R, IL22RA1, IL24, IL27, IL2RA, IL2RB, IL2RG, IL33, IL36RN, IL4I1, IL6, IL7R, ILF2, IMP3, INAVA, INHBA, INKA1, INPP5D, INSYN1, IPPK, IQSEC1, IRAG1, IRAK2, IRF6, IRF8, IRS1, IRX6, ISG20, ISL1, ISYNA1, ITGA1, ITGA2B, ITGA4, ITGA5, ITGA7, ITGA9, ITGAL, ITGAM, ITGAX, ITGB2, ITGB7, ITIH4, ITIH5, IVL, IZUMO4, JAK3, JARID2, JMJD8, JPH1, JSRP1, JUP, KANK1, KANK2, KAT2B, KATNBL1, KCNAB1, KCNAB2, KCNE2, KCNE3, KCNE4, KCNK1, KCNK10, KCNK7, KCNMB1, KCNMB3, KCNN4, KCNS3, KCTD1, KCTD12, KCTD15, KCTD16, KCTD17, KCTD5, KDM1B, KDM5B, KDR, KEL, KERA, KIAA0232, KIAA1217, KIAA1671, KIAA1755, KIF13A, KIF1B, KIF1C, KIF21A, KIF21B, KIF3C, KIFC3, KLC3, KLF15, KLF9, KLHDC8B, KLHL30, KLHL31, KLHL40, KLHL5, KLK11, KLK12, KLK4, KLK5, KLRF1, KNG1, KNTC1, KREMEN1, KRT1, KRT10, KRT16, KRT17, KRT19, KRT2, KRT23, KRT24, KRT3, KRT4, KRT7, KRT75, KRT76, KRT78, KRT79, KRTDAP, KYAT1, LAG3, LAMA3, LAMA4, LAMB1, LAMB3, LAMB4, LAMC3, LARP6, LAT, LAT2, LBH, LCK, LCP1, LCP2, LDB2, LDB3, LDLR, LDLRAD2, LDLRAD3, LEAP2, LETM2, LGALS1, LGALSL, LGMN, LGR4, LHFPL2, LHX6, LIF, LIMK2, LIMS2, LIN37, LIN7B, LINGO1, LIPH, LIPK, LIPM, LITAF, LLGL2, LMAN1L, LMCD1, LMO4, LMO7, LMOD1, LMOD3, LONP2, LOXL1, LOXL2, LOXL3, LOXL4, LPAR2, LPAR3, LPAR5, LPAR6, LPCAT3, LPCAT4, LPGAT1, LPL, LPXN, LRFN4, LRIG3, LRP3, LRP4, LRRC25, LRRC32, LRRC38, LRRC39, LRRC75B, LRRC8E, LRRK2, LRRN2, LRRN4CL, LSR, LSS, LTA, LTB, LTF, LUM, LXN, LY86, LYNX1, LYPD1, LYPD2, LYPD6B, LYSMD4, LYVE1, LYZ, MAB21L4, MACROH2A1, MAGI1, MAGI3, MAL, MAL2, MAMLD1, MAN2A1, MANSC1, MAOA, MAOB, MAP1S, MAP3K1, MAP3K12, MAP3K15, MAP3K6, MAP3K9, MAP4K1, MAP7, MAP7D2, MAP7D3, MAPK12, MAPK13, MAPK6, MAPK8IP1, MAPKAPK3, MAPKBP1, MARK2, MARK4, MARVELD3, MAST3, MAX, MB, MCAM, MCEMP1, MCOLN2, MCRIP2, MCTP1, MDFI, MEDAG, MEF2B, MEF2C, MEFV, MEGF9, MEIOB, MEIS1, MEIS3, MELTF, MEOX1, MERTK, METTL24, MFNG, MFSD2B, MFSD6, MFSD6L, MGAT1, MGAT3, MGAT5B, MGST3, MICAL1, MID2, MIF, MIF4GD, MIIP, MILR1, MINK1, MME, MMP1, MMP11, MMP12, MMP14, MMP19, MMP2, MMP8, MMP9, MMRN1, MOB3A, MOB3B, MOCOS, MOCS1, MORN2, MOXD1, MPDZ, MPEG1, MPHOSPH6, MPND, MPP7, MPPED2, MPZL2, MPZL3, MRGPRF, MRPS5, MS4A1, MS4A7, MSI1, MSI2, MSN, MSR1, MSRB3, MSS51, MTA3, MTHFD2, MTRES1, MUC15, MUC20, MUC4, MUC5B, MVB12B, MVD, MVK, MYADML2, MYBPC2, MYBPH, MYCBPAP, MYF6, MYH10, MYH11, MYH14, MYH2, MYH7, MYL1, MYL10, MYL11, MYL2, MYL3, MYL4, MYLK2, MYO19, MYO1F, MYO1G, MYO5B, MYOC, MYOG, MYOM1, MYOM2, MYOM3, MYOT, MYOZ1, MYOZ2, MYOZ3, NACC2, NADSYN1, NAMPT, NAPSA, NCAM1, NCAPD3, NCCRP1, NCF1, NCK2, NCKAP1, NCKAP1L, NCMAP, NCR1, NCR3, NDE1, NDN, NDRG2, NDUFB6, NEB, NEBL, NECTIN1, NEDD9, NEK6, NEMF, NEO1, NETO2, NF2, NFAM1, NFATC1, NFATC2, NFATC4, NFIL3, NFKBIE, NGEF, NHLRC1, NIBAN2, NIBAN3, NID1, NID2, NINJ1, NINJ2, NIPAL4, NKG7, NKIRAS1, NLRC3, NLRP12, NLRX1, NMNAT3, NMT2, NNAT, NNMT, NNT, NOS3, NPAS1, NPC1, NPDC1, NPPC, NPTXR, NPY, NR1H3, NR2F1, NR2F6, NR4A1, NR4A2, NR6A1, NRAP, NRP1, NRP2, NRROS, NT5DC2, NT5E, NTF4, NTRK3, NUAK2, NUCB2, NUP210, OAT, OCLN, OGT, OLFML2B, OLFML3, OLR1, OPLAH, ORMDL2, OSBPL10, OSBPL3, OSM, OTUB2, OTUD7A, OTX1, OVOL1, P2RX1, P2RX4, P2RY1, P2RY10, P2RY12, P2RY13, P2RY14, P4HA3, PABPC3, PACSIN1, PACSIN3, PADI1, PADI2, PADI6, PAG1, PAK1, PALD1, PANX1, PAPLN, PAQR5, PARD3, PARD6B, PARVG, PAX1, PAX5, PAX9, PAXX, PBXIP1, PC, PCDH1, PCDH12, PCDH7, PCDHAC2, PCED1B, PCK2, PCOLCE, PCP4, PCP4L1, PCSK1N, PDCD1, PDCD1LG2, PDCD4, PDE10A, PDE1B, PDE4A, PDE4C, PDGFB, PDGFRB, PDIA4, PDIA5, PDK3, PDLIM2, PDLIM4, PEA15, PECAM1, PER2, PEX11G, PEX39, PFKFB1, PFKFB2, PFKFB3, PFKFB4, PGAM4, PGAP2, PGLYRP3, PGM3, PHACTR1, PHF12, PHGDH, PHKG1, PHLDB2, PHLPP1, PHOSPHO1, PHYHD1, PI3, PIGA, PIGM, PIGR, PIGU, PIGZ, PIK3AP1, PIK3C2G, PIK3CG, PIK3R6, PIP4K2A, PIR, PITPNM1, PITPNM3, PITX2, PKD2, PKDCC, PKIG, PKP1, PKP3, PKP4, PLA2G3, PLA2G4D, PLA2G4E, PLA2G4F, PLA2G7, PLAC8, PLAU, PLAUR, PLB1, PLBD1, PLBD2, PLCB2, PLCB3, PLCD1, PLCG2, PLCH2, PLD1, PLD2, PLD4, PLEK, PLEK2, PLEKHA6, PLEKHA7, PLEKHG2, PLEKHG3, PLEKHG6, PLEKHH1, PLIN2, PLIN3, PLK2, PLLP, PLN, PLOD1, PLOD3, PLP2, PLS3, PLVAP, PLXDC2, PLXNB1, PLXNB2, PLXNB3, PLXNC1, PLXND1, PM20D2, PMEL, PMP2, PMVK, PNMA1, PNP, PNPLA1, PODNL1, PODXL, POLE4, POLR2B, POLR3GL, POMC, PON3, POU2AF1, POU2F2, POU2F3, PPARA, PPFIBP2, PPIP5K1, PPL, PPP1R13B, PPP1R18, PPP1R1A, PPP1R3B, PPP1R3C, PRAF2, PRAM1, PRDX2, PRDX4, PREB, PREX1, PRIMA1, PRKCB, PRKCG, PRKCQ, PRKCZ, PROM1, PROM2, PRR15L, PRRG2, PRRG3, PRRG4, PRSS23, PRSS27, PRSS35, PRSS8, PSAP, PSCA, PSMB10, PSORS1C2, PSTPIP1, PTAFR, PTGER4, PTGFR, PTHLH, PTK2B, PTK6, PTP4A3, PTPDC1, PTPN13, PTPN22, PTPN3, PTPN5, PTPN6, PTPRB, PTPRC, PTPRF, PTPRJ, PTPRM, PTPRU, PUS7L, PVR, PXDN, PXDNL, PYCR1, PYGL, PYGM, QPCTL, QSOX2, RAB11FIP4, RAB24, RAB25, RAB26, RAB30, RAB31, RAB37, RAB38, RAB3IL1, RAC1, RAC3, RAD51, RAET1E, RAI14, RAI2, RAMP2, RANGAP1, RAP1GAP, RAP2A, RAP2B, RAPGEFL1, RAPSN, RARG, RASA3, RASAL3, RASD1, RASEF, RASGEF1A, RASGRP1, RASGRP3, RASGRP4, RASL11A, RASSF4, RASSF7, RAX, RBBP8NL, RBM47, RBMS2, RBP1, RBP2, RBP5, RCOR1, RDH11, RDH12, RECK, REEP2, REEP4, RELCH, RELT, REM1, REM2, RERGL, RETN, RETSAT, RGL1, RGS12, RGS14, RGS16, RGS18, RGS5, RHBDL2, RHBDL3, RHBG, RHCG, RHOBTB1, RHOD, RHOH, RILP, RILPL2, RIMKLA, RIMS3, RINL, RIOX2, RIPK3, RIPK4, RIPOR1, RIPOR2, RMC1, RND1, RNF130, RNF144A, RNF149, RNF169, RNF208, RNF24, RNF43, ROBO1, ROBO4, ROGDI, ROPN1L, RORA, RORC, RPL3L, RPP25, RPS6KB2, RRBP1, RRM1, RSAD2, RSU1, RTKN, RTN4RL2, RTP4, RUBCNL, RUFY4, RUNX3, RXRA, RYR1, S100A10, S100A14, S100A16, S100A8, S100A9, S1PR1, S1PR2, S1PR3, S1PR4, SACK1A, SACK1B, SACK1C, SACK1F, SACK1G, SAMSN1, SARDH, SASH3, SBK2, SCARF1, SCCPDH, SCG5, SCIMP, SCN4A, SCN4B, SCNN1A, SCNN1B, SCRG1, SCUBE2, SDC1, SDC3, SDR16C5, SDR9C7, SEC11C, SEC14L2, SEC24A, SEC24D, SEL1L, SEL1L3, SELENBP1, SELL, SELP, SEMA3G, SEMA4G, SEMA6A, SEMA6C, SEMA7A, SERBP1, SERINC2, SERPINA1, SERPINB1, SERPINB10, SERPINB12, SERPINB13, SERPINB5, SERPINB6, SERPINE1, SERPINE2, SERPINF1, SERPINF2, SERPING1, SERPINH1, SESN2, SESN3, SFRP1, SFXN3, SFXN5, SGMS2, SGSM2, SH2B3, SH2D1A, SH2D2A, SH2D3C, SH3BGR, SH3BGRL2, SH3BP1, SH3D19, SH3GL2, SH3RF1, SH3RF2, SH3TC1, SH3YL1, SHANK3, SHE, SHF, SHISA2, SHISA4, SHISAL1, SHOX, SHROOM2, SHROOM3, SIDT1, SIGLEC1, SIK3, SIPA1, SIPA1L2, SIRPB2, SIT1, SKAP1, SLA, SLA2, SLAMF1, SLAMF6, SLAMF7, SLAMF8, SLC11A1, SLC12A7, SLC13A2, SLC15A3, SLC16A1, SLC16A11, SLC16A13, SLC16A14, SLC16A3, SLC16A6, SLC18B1, SLC19A3, SLC22A3, SLC25A13, SLC25A21, SLC26A9, SLC27A4, SLC28A3, SLC2A1, SLC2A12, SLC2A4, SLC2A6, SLC2A9, SLC35D2, SLC35E3, SLC35G2, SLC37A1, SLC38A1, SLC38A10, SLC38A5, SLC39A13, SLC39A14, SLC39A5, SLC39A8, SLC40A1, SLC41A2, SLC43A1, SLC43A3, SLC46A3, SLC4A11, SLC51A, SLC52A3, SLC5A1, SLC5A10, SLC5A5, SLC5A6, SLC5A9, SLC61A1, SLC6A11, SLC6A2, SLC6A20, SLC6A4, SLCO2A1, SLCO2B1, SLCO3A1, SLFN5, SLFNL1, SLK, SLPI, SLURP1, SMAD6, SMAP2, SMARCAD1, SMARCD3, SMCO3, SMOC2, SMPDL3A, SMPDL3B, SMPX, SMTNL1, SMYD3, SNAI1, SNCA, SNCG, SNX20, SNX33, SOAT2, SOD2, SORBS2, SORCS2, SORL1, SORT1, SOSTDC1, SOX15, SOX9, SPACA4, SPACA9, SPARCL1, SPATA20, SPATA24, SPEG, SPHK1, SPI1, SPINK5, SPINK7, SPINT1, SPIRE1, SPIRE2, SPOCK2, SPP1, SPRED3, SPRY4, SPTBN1, SPTBN2, SPTLC3, SPTSSB, SRARP, SRCIN1, SREBF1, SREBF2, SRPX2, SSBP4, SSC5D, SSH2, SSH3, SSR2, SSUH2, ST14, ST6GAL1, ST6GALNAC1, ST8SIA5, STAB1, STAC, STAC2, STAC3, STARD13, STARD3NL, STARD8, STAT4, STEAP3, STK10, STK24, STON2, STOX2, STRN, STX2, SULF1, SULF2, SULT1B1, SULT2B1, SVEP1, SYNGAP1, SYNGR3, SYT7, TACSTD2, TAGAP, TAGLN, TALDO1, TAMALIN, TAPBP, TAS1R1, TASL, TBC1D10C, TBC1D16, TBC1D2, TBC1D22B, TBC1D2B, TBX2, TBX21, TBXA2R, TBXAS1, TCAP, TCF4, TCIM, TCIRG1, TDRD7, TEAD4, TEC, TECPR1, TEF, TEK, TENM2, TENT5B, TESC, TFAP2A, TFAP2B, TFAP2C, TFCP2L1, TFPI, TGDS, TGFA, TGFB1I1, TGFB3, TGFBR2, TGM1, TGM2, TGM3, TGM5, TGM6, TGM7, TGOLN2, THBS1, THBS2, THBS4, THEM4, THEM5, THEMIS2, THNSL2, THOP1, THSD1, TIAM1, TICRR, TIE1, TIFAB, TIMD4, TIMP1, TINAGL1, TIPE2, TJP1, TJP2, TJP3, TLCD1, TLCD3A, TM4SF18, TM6SF1, TMC4, TMC8, TMCC3, TMED3, TMEFF2, TMEM102, TMEM106A, TMEM106C, TMEM117, TMEM119, TMEM123, TMEM140, TMEM150B, TMEM171, TMEM176A, TMEM176B, TMEM184A, TMEM268, TMEM40, TMEM44, TMEM45B, TMEM51, TMEM52, TMEM54, TMEM59L, TMEM61, TMEM63B, TMEM71, TMEM79, TMEM86A, TMIGD1, TMOD1, TMOD4, TMPRSS11D, TMPRSS13, TMPRSS4, TMPRSS6, TMPRSS9, TMT1B, TNC, TNF, TNFAIP2, TNFAIP3, TNFRSF11B, TNFRSF13B, TNFRSF14, TNFRSF17, TNFRSF1B, TNFRSF21, TNFRSF9, TNFSF14, TNFSF18, TNIP3, TNN, TNNC1, TNNC2, TNNI1, TNNT1, TNNT3, TNS3, TNS4, TNXB, TOM1, TOM1L1, TOR1AIP2, TOX, TP53I11, TP63, TP73, TPM1, TPM2, TPMT, TPPP3, TPRG1, TPST2, TRAF3IP3, TRAF4, TRAM2, TRANK1, TREM1, TREM2, TREML1, TREX2, TRIB1, TRIB2, TRIB3, TRIM29, TRIM5, TRIM52, TRIM54, TRIM59, TRIM63, TRIM72, TRMU, TRPM2, TRPM4, TRPS1, TRPV2, TRPV3, TRPV6, TSHZ3, TSNARE1, TSPAN15, TSPAN18, TSPAN33, TSPAN4, TSPYL4, TSPYL5, TTC21B, TTC22, TTC28, TTC39A, TTC7A, TTC7B, TTPA, TUBB1, TUBB2A, TUFT1, TXN, TXNRD3, TYRO3, TYROBP, TYRP1, UAP1L1, UBASH3A, UCP2, UCP3, UGGT1, UNC13D, UNC45A, UNC5A, UNC93A, UPK3A, UPK3B, USHBP1, USP2, USP35, USP5, USP54, USP6NL, VANGL1, VASH1, VASN, VAV1, VAV2, VAV3, VCAM1, VEGFC, VEGFD, VILL, VIM, VIPR1, VMO1, VNN1, VPREB3, VPS26B, VPS26C, VPS53, VPS9D1, VSIG10L, VSIG4, VSIR, VTI1B, VWA5A, VWF, WAS, WASL, WDFY4, WDR31, WDR53, WDR54, WDR62, WFDC2, WIPF1, WIPI1, WNK2, WNT10A, WNT3, WNT3A, WNT4, WNT5B, WWC1, XDH, XIRP1, XPA, XPNPEP2, YBX2, YDJC, YOD1, YPEL4, YWHAQ, ZAP70, ZBP1, ZBTB46, ZC3H12D, ZCCHC24, ZDHHC13, ZDHHC14, ZDHHC21, ZDHHC5, ZEB1, ZEB2, ZFYVE19, ZG16B, ZMAT3, ZMAT5, ZNF114, ZNF185, ZNF219, ZNF22, ZNF275, ZNF366, ZNF423, ZNF532, ZNF622, ZNF683, ZNF710, ZNF750, ZP1, ZSWIM4
